Gene lists read by software from the paper's tables and supplementary files (Rummagene). Names were converted to human gene symbols, whatever the organism studied; row order is not kept.

Genes (5): CD274 LGALS9 NECTIN3 PDCD1LG2 VSIR
Column: Table_1.xlsx-Table_S1-Unnamed_1
Caption: immune gene sets represented diverse immune cell types, immune-related pathways, and immune-related functions ( **Supplementary Table 1**)  Click here for additional data file

Genes (11): CD40 CD58 CD70 ICOSLG SLAMF1 TNFSF14 TNFSF15 TNFSF18 TNFSF4 TNFSF8 TNFSF9
Column: Table_1.xlsx-Table_S1-Unnamed_2
Caption: immune gene sets represented diverse immune cell types, immune-related pathways, and immune-related functions ( **Supplementary Table 1**)  Click here for additional data file

Genes (10): BACH2 BANK1 BLK BTLA CD79A CD79B FCRL1 FCRL3 HVCN1 RALGPS2
Column: Table_1.xlsx-Table_S1-Unnamed_3
Caption: immune gene sets represented diverse immune cell types, immune-related pathways, and immune-related functions ( **Supplementary Table 1**)  Click here for additional data file

Genes (259): BMP1 BMP10 BMP15 BMP2 BMP2K BMP3 BMP4 BMP5 BMP6 BMP7 BMP8A BMP8B BMPER BMPR1A BMPR1B BMPR2 CCL1 CCL11 CCL13 CCL14 CCL15 CCL16 CCL17 CCL18 CCL19 CCL2 CCL20 CCL21 CCL22 CCL23 CCL24 CCL25 CCL26 CCL27 CCL28 CCL3 CCL3L1 CCL3L3 CCL4 CCL4L1 CCL5 CCL7 CCL8 CCR1 CCR10 CCR2 CCR3 CCR4 CCR5 CCR6 CCR7 CCR8 CCR9 CCRL2 CSF1 CSF1R CSF2 CSF2RA CSF2RB CSF3 CSF3R CX3CL1 CX3CR1 CXCL1 CXCL10 CXCL11 CXCL12 CXCL13 CXCL14 CXCL16 CXCL17 CXCL2 CXCL3 CXCL5 CXCL6 CXCL8 CXCL9 CXCR1 CXCR2 CXCR3 CXCR4 CXCR5 CXCR6 EPO EPOR HACL2 IFNA1 IFNA10 IFNA13 IFNA14 IFNA16 IFNA17 IFNA2 IFNA21 IFNA4 IFNA5 IFNA6 IFNA7 IFNA8 IFNAR1 IFNAR2 IFNB1 IFNE IFNG IFNGR1 IFNGR2 IFNK IFNL1 IFNL2 IFNL3 IFNLR1 IFNW1 IL10 IL10RA IL10RB IL11 IL11RA IL12A IL12B IL12RB1 IL12RB2 IL13 IL13RA1 IL13RA2 IL15 IL15RA IL16 IL17A IL17B IL17C IL17D IL17F IL17RA IL17RB IL17RC IL17RD IL17RE IL17REL IL18 IL18BP IL18R1 IL18RAP IL19 IL1A IL1B IL1R1 IL1R2 IL1RAP IL1RAPL1 IL1RAPL2 IL1RN IL2 IL20 IL20RA IL20RB IL21 IL21R IL22 IL22RA1 IL22RA2 IL23A IL23R IL24 IL25 IL26 IL27 IL27RA IL2RA IL2RB IL2RG IL3 IL31 IL31RA IL32 IL33 IL33R IL34 IL36A IL36B IL36G IL36R IL36RN IL37 IL38 IL3RA IL4 IL4I1 IL4R IL5 IL5RA IL6 IL6R IL6ST IL7 IL7R IL9 IL9R ILDR1 ILDR2 ILF2 ILF3 ILK ILKAP NOCT TGFA TGFB1 TGFB1I1 TGFB2 TGFB3 TGFBI TGFBR1 TGFBR2 TGFBR3 TGFBRAP1 TIPE1 TIPE2 TIPE3 TNF TNFAIP1 TNFAIP2 TNFAIP3 TNFAIP6 TNFAIP8 TNFRSF10A TNFRSF10B TNFRSF10C TNFRSF10D TNFRSF11A TNFRSF11B TNFRSF12A TNFRSF13B TNFRSF13C TNFRSF14 TNFRSF17 TNFRSF18 TNFRSF19 TNFRSF1A TNFRSF1B TNFRSF21 TNFRSF25 TNFRSF4 TNFRSF6B TNFRSF8 TNFRSF9 TNFSF10 TNFSF11 TNFSF12 TNFSF12-TNFSF13 TNFSF13 TNFSF13B TNFSF14 TNFSF15 TNFSF18 TNFSF4 TNFSF8 TNFSF9 TPO XCL1 XCL2
Column: Table_1.xlsx-Table_S1-Unnamed_4
Caption: immune gene sets represented diverse immune cell types, immune-related pathways, and immune-related functions ( **Supplementary Table 1**)  Click here for additional data file

Genes (47): ADORA2A BTLA BTNL2 CD160 CD200 CD200R1 CD244 CD27 CD274 CD276 CD28 CD40 CD40LG CD44 CD48 CD70 CD80 CD86 CTLA4 HAVCR2 HHLA2 ICOS ICOSLG IDO1 IDO2 KIR3DL1 LAG3 LAIR1 LGALS9 NRP1 PDCD1 PDCD1LG2 TIGIT TMIGD2 TNFRSF14 TNFRSF18 TNFRSF25 TNFRSF4 TNFRSF8 TNFRSF9 TNFSF14 TNFSF15 TNFSF18 TNFSF4 TNFSF9 VSIR VTCN1
Column: Table_1.xlsx-Table_S1-Unnamed_6
Caption: immune gene sets represented diverse immune cell types, immune-related pathways, and immune-related functions ( **Supplementary Table 1**)  Click here for additional data file

Genes (20): HFE HLA-A HLA-B HLA-C HLA-DMA HLA-DMB HLA-DOA HLA-DOB HLA-DPA1 HLA-DPB1 HLA-DQA1 HLA-DQA2 HLA-DQB1 HLA-DQB2 HLA-DRA HLA-DRB1 HLA-DRB5 HLA-E HLA-F HLA-G
Column: Table_1.xlsx-Table_S1-Unnamed_9
Caption: immune gene sets represented diverse immune cell types, immune-related pathways, and immune-related functions ( **Supplementary Table 1**)  Click here for additional data file

Genes (15): CCL5 CD19 CD8B CXCL10 CXCL13 CXCL9 GNLY GZMB IFNG IL12A IL12B IRF1 PRF1 STAT1 TBX21
Column: Table_1.xlsx-Table_S1-Unnamed_11
Caption: immune gene sets represented diverse immune cell types, immune-related pathways, and immune-related functions ( **Supplementary Table 1**)  Click here for additional data file

Genes (9): CD68 CLEC5A CYBB FUCA1 GPNMB HS3ST2 LGMN MMP9 TM4SF19
Column: Table_1.xlsx-Table_S1-Unnamed_12
Caption: immune gene sets represented diverse immune cell types, immune-related pathways, and immune-related functions ( **Supplementary Table 1**)  Click here for additional data file

Genes (9): EVI2B HSD17B11 KDM6B MEGF9 MNDA NLRP12 PADI4 SELL TRANK1
Column: Table_1.xlsx-Table_S1-Unnamed_15
Caption: immune gene sets represented diverse immune cell types, immune-related pathways, and immune-related functions ( **Supplementary Table 1**)  Click here for additional data file

Genes (40): AIM2 ANXA1 BLNK BST2 CCND1 CD14 CD276 CD44 CXCL10 CXCL9 HMOX1 ICAM1 IFIT1 IFIT2 IFIT3 IFITM3 IL1RN IL33 ISG15 ITGA2 LGMN MMP7 MX1 MX2 NOX1 OAS1 OAS2 OAS3 PLA2G2A PLA2G2D PLAT PLAUR PPARG PTGES REL RETNLB SCARB1 TIRAP TLR2 TNFRSF12A
Column: Table_1.xlsx-Table_S1-Unnamed_17
Caption: immune gene sets represented diverse immune cell types, immune-related pathways, and immune-related functions ( **Supplementary Table 1**)  Click here for additional data file

Genes (10): CLEC4C CXCR3 GZMB IL3RA IRF7 IRF8 LILRA4 PHEX PLD4 PTCRA
Column: Table_1.xlsx-Table_S1-Unnamed_18
Caption: immune gene sets represented diverse immune cell types, immune-related pathways, and immune-related functions ( **Supplementary Table 1**)  Click here for additional data file

Genes (10): BTLA CD160 CD244 CD274 CTLA4 HAVCR2 LAG3 LAIR1 TIGIT VSIR
Column: Table_1.xlsx-Table_S1-Unnamed_19
Caption: immune gene sets represented diverse immune cell types, immune-related pathways, and immune-related functions ( **Supplementary Table 1**)  Click here for additional data file

Genes (13): CD2 CD226 CD27 CD28 CD40LG ICOS SLAMF1 TNFRSF18 TNFRSF25 TNFRSF4 TNFRSF8 TNFRSF9 TNFSF14
Column: Table_1.xlsx-Table_S1-Unnamed_20
Caption: immune gene sets represented diverse immune cell types, immune-related pathways, and immune-related functions ( **Supplementary Table 1**)  Click here for additional data file

Genes (8): CD38 CSF2 CTLA4 IFNG IL12RB2 LTA STAT4 TBX21
Column: Table_1.xlsx-Table_S1-Unnamed_23
Caption: immune gene sets represented diverse immune cell types, immune-related pathways, and immune-related functions ( **Supplementary Table 1**)  Click here for additional data file

Genes (6): CXCR6 GATA3 IL26 LAIR2 PMCH SMAD2
Column: Table_1.xlsx-Table_S1-Unnamed_24
Caption: immune gene sets represented diverse immune cell types, immune-related pathways, and immune-related functions ( **Supplementary Table 1**)  Click here for additional data file

Genes (119): ACAP1 ARHGAP15 ARHGAP25 ARHGAP30 ARHGAP9 CCL5 CCR2 CCR7 CD2 CD247 CD27 CD28 CD38 CD3D CD3E CD3G CD40 CD48 CD52 CD53 CD6 CD79A CD86 CD8A CFH CFHR1 CLEC2D CORO1A CSF2RB CST7 CYBB DOCK11 DOCK2 DOK2 EVI2B F5 FCRL3 FCRL5 FYB1 GIMAP4 GIMAP5 GIMAP6 GIMAP7 GLYR1 GPR171 GPR18 GPSM3 GZMK HCLS1 HCST ICOS IFFO1 IKZF1 IL10RA IL16 IL2RB IL2RG IL7R INPP5D IRF4 ITGA4 ITK ITM2C KLHL6 KLRD1 KLRK1 LAT LAX1 LCK LCP2 LILRB1 LPXN LY9 MAL MFNG MPEG1 MS4A1 MS4A6A MZB1 NCF4 NCKAP1L NLRC3 P2RY8 PAG1 PARVG PAX5 PIK3CD PLAC8 PLEK PRKCB PRKCQ PTPRC PTPRCAP PVRIG RIPOR2 SASH3 SELL SELPLG SH2D1A SIRPG SIT1 SLAMF1 SLAMF6 SPNS1 STAT4 STK10 TARP TBC1D10C TBX21 TCL1A THEMIS2 TIGIT TLR1 TNFRSF4 TRAF3IP3 TRAT1 VAMP5 XCL1 XCL2
Column: Table_1.xlsx-Table_S1-Unnamed_25
Caption: immune gene sets represented diverse immune cell types, immune-related pathways, and immune-related functions ( **Supplementary Table 1**)  Click here for additional data file

Genes (70): ACP5 ACSL4 ADAT2 ADPRH AHCYL1 ANKRD10 BATF BCL2L1 CADM1 CASP1 CCR8 CD177 CD274 CHRNA6 CHST2 CHST7 CSF1 CSF2RB CTLA4 CTSC ENTPD1 ERI1 ETV7 FKBP1A GCNT1 GRSF1 HS3ST3B1 HSDL2 HTATIP2 ICOS IKZF2 IL12RB2 IL1R1 IL1R2 IL21R JAK1 KSR1 LAPTM4B LAX1 LAYN LEPROT LIMA1 LTA LY75 MAGEH1 NAB1 NDFIP2 NETO2 NFAT5 NFE2L3 NPTN PTPRJ RNF145 RRAGB SLC35F2 SOCS2 SSH1 SSTR3 TFRC THADA TIGIT TMEM184C TMPRSS6 TMT1A TNFRSF18 TNFRSF4 TRAF3 VDR ZBTB38 ZNF282
Column: Table_1.xlsx-Table_S1-Unnamed_26
Caption: immune gene sets represented diverse immune cell types, immune-related pathways, and immune-related functions ( **Supplementary Table 1**)  Click here for additional data file

Genes (10): DDX4 IFIT1 IFIT2 IFIT3 IRF7 ISG20 MX1 MX2 RSAD2 TNFSF10
Column: Table_1.xlsx-Table_S1-Unnamed_27
Caption: immune gene sets represented diverse immune cell types, immune-related pathways, and immune-related functions ( **Supplementary Table 1**)  Click here for additional data file

Paper: PMC8283691
